Paper: PMC12663926 (part 1 of 8)
Gene lists read by software from the paper's tables and supplementary files (Rummagene). Names were converted to human gene symbols, whatever the organism studied; row order is not kept.

Column: NIHMS2135134-supplement-supplemental_dataset_12.xlsx-Dataset_S13-Top_50_most_significant_pval_C5-defining_genes
Genes (42): ATF3, BEX2, BIRC3, BTG1, CEBPB, CHAC1, CREBRF, CTH, CXCL10, CXCL2, CXCL3, CXCL8, DDIT3, EGR1, EIF1, EIF5, GADD45A, GADD45B, GDF15, IER2, IL1A, JUNB, KLF10, KLF4, MAFF, NFKBIE, NR1D1, ODC1, PDRG1, PER1, PIM3, PLA2G4C, PPP1R15A, RSRC2, SERTAD1, SLC3A2, SQSTM1, TAF1D, TNFAIP3, TNFRSF9, TRIB3, ZNF844

Column: NIHMS2135134-supplement-supplemental_dataset_12.xlsx-Dataset_S13-Top_25_DEGs_Co_vs_Mono_in_C5
Genes (25): ALDOA, EIF2AK2, EPSTI1, HERC6, HLA-B, IFI27, IFI35, IFI44L, IFI6, IFIT1, IFIT3, IFITM3, ISG15, MT-ATP8, MX1, MX2, OAS1, OAS2, OAS3, PARP14, PLSCR1, SAMD9, SP110, STAT1, XAF1

Column: NIHMS2135134-supplement-supplemental_dataset_11.xlsx-Dataset_S12-Unnamed_10
Genes (51): AGRN, ANGPTL1, ANGPTL2, BDNF, CADM1, CD46, CD99, COL1A1, COL1A2, COL3A1, COL4A1, COL4A2, COL6A1, COL6A2, COL6A3, FGF2, FGF5, FGF7, FLRT2, FN1, GAS6, GDF15, GRN, HGF, HSPG2, JAM2, LAMA1, LAMA2, LAMA4, LAMB1, LAMB2, LAMC1, LPAR1, MDK, MIF, MPZL1, NECTIN3, NEGR1, PLAU, POSTN, PTN, SEMA3A, SEMA5A, TGFB1, TGM2, THBS1, THBS2, THY1, TNC, WNT5A, WNT5B

Column: NIHMS2135134-supplement-supplemental_dataset_11.xlsx-Dataset_S12-Unnamed_11
Genes (30): ADGRE5, ADGRG1, ADGRG6, AXL, CD44, CD47, CD99, CD99L2, DAG1, FGFR1, FLRT2, FZD2, FZD6, JAG1, MCAM, MERTK, MET, MPZL1, NECTIN3, NEGR1, NUCLEOLIN, PLAUR, PLXNA1, PVR, SDC1, SDC2, SDC4, SORT1, TGFBR2, TLR4

Column: NIHMS2135134-supplement-supplemental_dataset_8.xlsx-Dataset_S8-Unnamed_1
Genes (20): ACVR1, ADCY6, ALDH1A1, ALDH3A1, ATF2, ATG10, ATP6V0B, CLTA, CRYAB, FSCN1, GAS6, HBA2, KRT14, LDHA, NDUFAB1, PDCD4, PTGS2, SOS1, ULK3, WIF1

Column: NIHMS2135134-supplement-supplemental_dataset_8.xlsx-Dataset_S8-Unnamed_2
Genes (19): ACSS1, ADAM10, ADK, ALDH1A1, ATF3, ATG101, ATG14, ATP6V0D1, BST2, CDK17, CYP4F3, F3, IBSP, IGFBP4, KRT5, MMP1, NRCAM, PPA1, PSMB1

Column: NIHMS2135134-supplement-supplemental_dataset_8.xlsx-Dataset_S8-Unnamed_3
Genes (19): ADGRF5, ADRA1B, AMBRA1, AMOT, ANGPTL4, ATF4, ATP6V0D2, CA2, FGF1, HEXB, IFIT3, JUND, MMP9, PCK1, PFN2, S100A6, S100A7, UQCRC1, WNT5A

Column: NIHMS2135134-supplement-supplemental_dataset_8.xlsx-Dataset_S8-Unnamed_4
Genes (19): ADIRF, AOX1, AP1G1, ATF6, ATG3, ATP6V0E1, BHLHE41, CAV1, CCNA1, CTSL, GDF15, ITGB3, LY6E, MBTPS2, PA2G4, PRELP, RELN, SERPINB5, ULK1

Column: NIHMS2135134-supplement-supplemental_dataset_8.xlsx-Dataset_S8-Unnamed_5
Genes (19): AGT, AKIRIN2, ARID1B, ATP6V1C1, CD59, CEBPB, COL1A1, CXCL1, DMP1, GPX3, MCAM, MMP3, MUC5AC, PSMC4, RANBP1, RENBP, SOX2, TRAF6, VIT

Column: NIHMS2135134-supplement-supplemental_dataset_8.xlsx-Dataset_S8-Unnamed_6
Genes (20): AKR1A1, ALG1, ATG7, ATP6V1H, BCL10, CCL5, CD55, COL4A5, CREB1, CXCL1, DPP7, FYN, GRIN1, HBB, IL20RB, PPARGC1A, PTGS2, RB1CC1, SMS, VEGFD

Column: NIHMS2135134-supplement-supplemental_dataset_8.xlsx-Dataset_S8-Unnamed_7
Genes (17): AP2S1, APOD, BGLAP, CD63, COL6A1, CRTC2, CTSD, CXCL10, FTL, HNF1A, IL6, NEDD4L, PHGDH, RASGRF1, SFN, ULK2, WNT5B

Column: NIHMS2135134-supplement-supplemental_dataset_8.xlsx-Dataset_S8-Unnamed_8
Genes (19): ATG13, AUH, BMP5, BPTF, CDH2, CHAD, CLCN3, DAZ1, DDIT3, DDR1, HSPA5, NAA10, PRDX1, SLC5A3, SOX10, SPDEF, TNFRSF21, TPSAB1, VCAM1

Column: NIHMS2135134-supplement-supplemental_dataset_8.xlsx-Dataset_S8-Unnamed_9
Genes (19): AGT, APOE, ATP6V1H, BECN2, BMP2, BUD31, CHI3L1, CLCN7, DCN, E2F1, EPHA5, GABARAP, HEXA, ICAM1, ID3, ITFG1, PLAAT4, SIX2, ZNF207

Column: NIHMS2135134-supplement-supplemental_dataset_8.xlsx-Dataset_S8-Unnamed_10
Genes (17): BECN1, CACNG1, CCNG2, CRADD, CTSA, EGR1, EPAS1, EYA1, GABARAPL1, GATA6, GGH, KLF2, LTBP1, PLAC8, SPI1, THOC3, ZIC2

Column: NIHMS2135134-supplement-supplemental_dataset_8.xlsx-Dataset_S8-Unnamed_11
Genes (16): CCNT2, CTSB, EIF2A, FOXC2, GTSE1, HGF, IGFBP1, IGFBP5, KYNU, MS4A2, NRXN1, PIK3C3, POLR2I, SEC61A1, SMPDL3A, YPEL2

Column: NIHMS2135134-supplement-supplemental_dataset_8.xlsx-Dataset_S8-Unnamed_12
Genes (19): BMP6, CCDC68, CDK11B, CLMP, CTSD, CXCR4, EIF4E2, EPAS1, FZD8, IFI27, ISG15, LEFTY2, MED29, MMP2, MT1G, NBR1, NUDC, PIK3R4, SPRY1

Column: NIHMS2135134-supplement-supplemental_dataset_8.xlsx-Dataset_S8-Unnamed_13
Genes (17): APIP, APOE, ATG14, CCL2, CLDN1, CREB5, CTSF, ERBB3, ESR2, HOXA5, IFI6, LY6E, MRPS18B, NR2F1, OLFML2B, OPTN, TMEM258

Column: NIHMS2135134-supplement-supplemental_dataset_8.xlsx-Dataset_S8-Unnamed_14
Genes (16): ALDH6A1, ANAPC15, CTSS, CUL3, FOS, GALC, GPC4, HLA-DMB, ID1, NDUFB4, P4HA1, PINK1, SPAST, TGFB1, UBB, UVRAG

Column: NIHMS2135134-supplement-supplemental_dataset_8.xlsx-Dataset_S8-Unnamed_15
Genes (15): ATP5MG, BMP5, CLIP2, COASY, EXOG, FOXO1, GBP6, HDAC1, HERC6, IL7R, MAN1A1, RAN, RUBCN, SOX9, SQSTM1

Column: NIHMS2135134-supplement-supplemental_dataset_8.xlsx-Dataset_S8-Unnamed_16
Genes (16): ATP5MF, DNM2, EDNRB, ENPP2, FOXO3, GBA1, GNGT2, GPKOW, HLA-B, NEDD9, PRF1, PSMB5, RNF2, SREBF1, ST3GAL6, ULK1

Column: NIHMS2135134-supplement-supplemental_dataset_8.xlsx-Dataset_S8-Unnamed_17
Genes (16): BUD23, CITED1, DTX3L, EREG, FOXO4, GATA4, GLA, HLA-G, LAMA3, MS4A6A, NUDT1, PTK7, STAT3, TLR4, ULK2, ZFHX3

Column: NIHMS2135134-supplement-supplemental_dataset_8.xlsx-Dataset_S8-Unnamed_18
Genes (16): ATP6AP1, DUSP11, FGF7, FOXO6, GNS, GZMA, HSD17B1, KHDRBS3, MARCO, MGMT, MS4A6E, SH3GLB1, TGFB2, TNC, UBB, UVRAG

Column: NIHMS2135134-supplement-supplemental_dataset_8.xlsx-Dataset_S8-Unnamed_19
Genes (15): DZIP3, EYA4, FHL1, FOXC1, HEXA, HEY2, IFI27, LY86, PDIA5, PRDX2, SOX4, TFRC, THBS1, VMP1, WDR45

Column: NIHMS2135134-supplement-supplemental_dataset_8.xlsx-Dataset_S8-Unnamed_20
Genes (13): ANGPT1, BCL2L1, BMP8A, E2F4, HIF1A, HSD17B10, IFI35, LAMP1, MOCOS, MS4A6A, P4HB, PSMC6, TPM1

Column: NIHMS2135134-supplement-supplemental_dataset_8.xlsx-Dataset_S8-Unnamed_21
Genes (14): BCL2, BCL6B, CNOT2, CWC15, EYA4, FASTK, HSF1, IFI44, MCOLN1, MITF, MRPL20, MRPS34, MS4A6E, TGFBR3

Column: NIHMS2135134-supplement-supplemental_dataset_8.xlsx-Dataset_S8-Unnamed_22
Genes (14): BIRC5, BMP7, C1S, FBXO30, HMGA1, IFI44L, IRF1, LAPTM5, MRPS30, NCF2, NEU1, RNASE2, SLC25A3, SOX2

Column: NIHMS2135134-supplement-supplemental_dataset_8.xlsx-Dataset_S8-Unnamed_23
Genes (13): BMPR2, DUSP1, HMGB1, IFIT1, KEAP1, LMX1A, MATN2, NR4A3, OAS1, PSAP, RUVBL2, SRPX, UPF2

Column: NIHMS2135134-supplement-supplemental_dataset_8.xlsx-Dataset_S8-Unnamed_24
Genes (14): CADM1, CCL8, CFDP1, CPA3, EIF3I, FOSL2, IFIT3, LMX1B, MME, NDUFC1, RGCC, RHOQ, SCPEP1, SPARC

Column: NIHMS2135134-supplement-supplemental_dataset_8.xlsx-Dataset_S8-Unnamed_25
Genes (13): EMP1, FZD10, GAS6, GBP6, IDO1, IFITM1, LIFR, MAPK1, MRPL13, SERF2, SOCS2, TMED2, WAS

Column: NIHMS2135134-supplement-supplemental_dataset_8.xlsx-Dataset_S8-Unnamed_26
Genes (14): AXL, BAX, FST, GBX1, H2AJ, HSPE1, ICAM1, IGF2, ISG20, MAPK3, MEOX2, PAQR3, PDRG1, TPP1

Column: NIHMS2135134-supplement-supplemental_dataset_8.xlsx-Dataset_S8-Unnamed_27
Genes (13): AMBRA1, CNBP, DYNLL1, GPR20, GYPA, H2BC9, IL1B, IRF7, MEF2A, MRPS18A, MYH10, SCARA5, WNT5A

Column: NIHMS2135134-supplement-supplemental_dataset_8.xlsx-Dataset_S8-Unnamed_28
Genes (13): AARS1, EYA2, GPR39, GYPB, H2AC6, IL1RN, LAMP3, MITF, ROBO1, SIAH2, SLAMF1, SNRPB, UQCRQ

Column: NIHMS2135134-supplement-supplemental_dataset_8.xlsx-Dataset_S8-Unnamed_29
Genes (13): DHPS, GPR85, GYPE, ITPR3, LGALS3BP, MRPL18, MYC, NAP1L3, NR2F1, ROR2, SRSF5, WIF1, XRCC3

Column: NIHMS2135134-supplement-supplemental_dataset_8.xlsx-Dataset_S8-Unnamed_30
Genes (12): CCN2, FRS3, GRK1, LEPR, LY6E, MBNL2, MRPS18A, NACC1, PICALM, PINK1, PSMB3, SPP1

Column: NIHMS2135134-supplement-supplemental_dataset_8.xlsx-Dataset_S8-Unnamed_31
Genes (11): BCL2L1, GRM6, MCL1, MMP2, NFE2L1, NFKBIA, NOTCH1, SCD, SEC13, STK38, THBD

Column: NIHMS2135134-supplement-supplemental_dataset_8.xlsx-Dataset_S8-Unnamed_32
Genes (12): CAPG, FGF5, GSN, HAND1, HSP90B1, IFI44, MX1, NCAM1, NEDD4, NFE2L2, NOTCH2, PSMD8

Column: NIHMS2135134-supplement-supplemental_dataset_8.xlsx-Dataset_S8-Unnamed_33
Genes (12): ADAMTS1, ATP5F1D, CASTOR1, CD24, GABARAPL1, GPR153, HDAC10, MX2, NFKB1, RARA, SDHB, SMAD3

Column: NIHMS2135134-supplement-supplemental_dataset_8.xlsx-Dataset_S8-Unnamed_34
Genes (12): ATG4A, CXCR4, GAB2, HDAC6, IL13RA2, LMBRD1, NRF1, OAS1, POLR2E, RAC2, RARB, TK1

Column: NIHMS2135134-supplement-supplemental_dataset_8.xlsx-Dataset_S8-Unnamed_35
Genes (12): ATG3, CSK, HOPX, HOXA9, IL11, NRROS, OAS3, OLFML2A, PES1, PPARA, ZCCHC17, ZNF423

Column: NIHMS2135134-supplement-supplemental_dataset_8.xlsx-Dataset_S8-Unnamed_36
Genes (12): ARNT2, ATG7, CFH, CKB, GGT1, INPP4B, MMP1, OASL, P2RY6, PGAM1, PPARG, TRIR

Column: NIHMS2135134-supplement-supplemental_dataset_8.xlsx-Dataset_S8-Unnamed_37
Genes (10): IFIT1, IQGAP1, MAP1LC3C, PLSCR1, PPARGC1A, RPL41, SNU13, SNX2, SPARC, STRA6

Column: NIHMS2135134-supplement-supplemental_dataset_8.xlsx-Dataset_S8-Unnamed_38
Genes (10): CASP1, DAD1, IFIT1B, ITGB1, MAP1LC3B, PPARGC1B, RAP2C, REX1BD, RTCB, ZNF274

Column: NIHMS2135134-supplement-supplemental_dataset_8.xlsx-Dataset_S8-Unnamed_39
Genes (10): ALOX5, DUSP14, EFEMP1, GABARAPL2, KDM5C, MED7, PPIC, RARA, ROBO1, SAMM50

Column: NIHMS2135134-supplement-supplemental_dataset_8.xlsx-Dataset_S8-Unnamed_40
Genes (10): ATG4B, CSF2RA, EIF2B2, GADD45B, HVCN1, JDP2, RANGAP1, RELA, SERPINB2, SMARCA2

Column: NIHMS2135134-supplement-supplemental_dataset_8.xlsx-Dataset_S8-Unnamed_41
Genes (10): ACO2, ASL, JUNB, MAP1LC3A, POLR2L, RELB, SERPINA3, SH3YL1, STOM, TMEM134

Column: NIHMS2135134-supplement-supplemental_dataset_8.xlsx-Dataset_S8-Unnamed_42
Genes (10): ATG4C, EPOR, JUND, KLRC1, LOXL1, MRPS31, PSMA3, RFX1, SLC6A15, UCHL1

Column: NIHMS2135134-supplement-supplemental_dataset_8.xlsx-Dataset_S8-Unnamed_43
Genes (9): ATG4D, COL6A1, EIF5, GBP6, KEAP1, SIRT1, SOX2, STAT1, UQCC2

Column: NIHMS2135134-supplement-supplemental_dataset_8.xlsx-Dataset_S8-Unnamed_44
Genes (9): ASMTL, GABARAP, KHDRBS1, MTHFD1, NANOG, SIRT2, SLC25A5, THBS1, TREML4

Column: NIHMS2135134-supplement-supplemental_dataset_8.xlsx-Dataset_S8-Unnamed_45
Genes (10): ALDH3A1, LBX2, MAP1LC3B2, NANOGP8, NFIB, PHB1, PSMB5, SECTM1, SIRT3, TIMP3

Column: NIHMS2135134-supplement-supplemental_dataset_8.xlsx-Dataset_S8-Unnamed_46
Genes (8): BRPF1, CXCL16, EPHX1, NANOGP8, PSMA6, RXFP1, SIRT4, TMEM97

Column: NIHMS2135134-supplement-supplemental_dataset_8.xlsx-Dataset_S8-Unnamed_47
Genes (10): ABCC3, ATG2B, CNOT4, IRF7, LHX3, RAE1, SIRT5, TOMM40L, TRIM14, TRPM2

Column: NIHMS2135134-supplement-supplemental_dataset_8.xlsx-Dataset_S8-Unnamed_48
Genes (10): ATG2A, DEPP1, HLA-DPA1, LHX5, PRPF6, SETD1A, SIRT6, SPIC, TIPIN, USP18

Column: NIHMS2135134-supplement-supplemental_dataset_8.xlsx-Dataset_S8-Unnamed_49
Genes (9): AHCY, ARPC1B, ATP2A2, C1QA, LMTK3, SIRT7, TGM5, WIPI2, ZNF273

Column: NIHMS2135134-supplement-supplemental_dataset_8.xlsx-Dataset_S8-Unnamed_50
Genes (8): ADAMTS2, AIF1, FBXO34, LMX1A, PGK1, PHF5A, SOX2, WIPI1

Column: NIHMS2135134-supplement-supplemental_dataset_8.xlsx-Dataset_S8-Unnamed_51
Genes (8): ATG9A, CSNK2A2, ENTPD2, IL18BP, LRP1, PSMD7, SNRPE, SP1

Column: NIHMS2135134-supplement-supplemental_dataset_8.xlsx-Dataset_S8-Unnamed_52
Genes (8): APOL1, ATG9B, GLUL, LTB4R2, MDH1, SLC7A5, STAT3, ZNRD2

Column: NIHMS2135134-supplement-supplemental_dataset_8.xlsx-Dataset_S8-Unnamed_53
Genes (8): APOL2, ELOB, MAML2, MPEG1, PSMD13, TFE3, USP21, WDR45B

Column: NIHMS2135134-supplement-supplemental_dataset_8.xlsx-Dataset_S8-Unnamed_54
Genes (8): CD79B, DNAJA3, MAPK11, NR1H3, RPS27L, TFEB, WDR45, YY1

Column: NIHMS2135134-supplement-supplemental_dataset_8.xlsx-Dataset_S8-Unnamed_55
Genes (8): ATG12, CCR1, CDIPT, DPH3, FCGR2A, MTF1, PRDX4, TFEC

Column: NIHMS2135134-supplement-supplemental_dataset_8.xlsx-Dataset_S8-Unnamed_56
Genes (8): ATG7, GGNBP2, MXD1, OAS1, RPS19BP1, TBCB, TNFAIP3, TRIM5

Column: NIHMS2135134-supplement-supplemental_dataset_8.xlsx-Dataset_S8-Unnamed_57
Genes (7): ATG16L1, IFIT2, MS4A6A, MYLK, POLR2I, THOP1, TP53

Column: NIHMS2135134-supplement-supplemental_dataset_8.xlsx-Dataset_S8-Unnamed_58
Genes (8): ACLY, ATG5, LY86, MS4A6E, NAPA, NCK2, UQCR10, XBP1

Column: NIHMS2135134-supplement-supplemental_dataset_8.xlsx-Dataset_S8-Unnamed_59
Genes (7): ATG10, BCL2A1, CYTH4, NABP2, NEK11, PPP2R1A, YY1

Column: NIHMS2135134-supplement-supplemental_dataset_8.xlsx-Dataset_S8-Unnamed_60
Genes (8): ATG16L2, CD19, CDC34, NCF2, NEO1, PRPF31, RAPGEF2, ZEB1

Column: NIHMS2135134-supplement-supplemental_dataset_8.xlsx-Dataset_S8-Unnamed_61
Genes (7): COPE, HEBP1, IL1RN, IRF2BPL, NFE2L1, PELO, SQSTM1

Column: NIHMS2135134-supplement-supplemental_dataset_8.xlsx-Dataset_S8-Unnamed_62
Genes (7): CCNE1, HAMP, HK3, NFIL3, OPTN, SIRPA, SON

Column: NIHMS2135134-supplement-supplemental_dataset_8.xlsx-Dataset_S8-Unnamed_63
Genes (7): ELMO1, JADE1, NBR1, OGDH, OPN1SW, SIRAL1, SLFN12

Column: NIHMS2135134-supplement-supplemental_dataset_8.xlsx-Dataset_S8-Unnamed_64
Genes (7): CHCHD2, CRLF1, PA2G4, SAC3D1, SLFN12L, TAX1BP1, TRAPPC3

Column: NIHMS2135134-supplement-supplemental_dataset_8.xlsx-Dataset_S8-Unnamed_65
Genes (7): CBL, DCTPP1, ENPP1, PAK2, RPA3, SLC44A1, TNFAIP2

Column: NIHMS2135134-supplement-supplemental_dataset_8.xlsx-Dataset_S8-Unnamed_66
Genes (7): CALCOCO2, CALD1, F8, MDH2, PAX7, PSMA2, VPREB3

Column: NIHMS2135134-supplement-supplemental_dataset_8.xlsx-Dataset_S8-Unnamed_67
Genes (5): BNIP3L, GFER, NKD2, PBX1, PSMD3

Column: NIHMS2135134-supplement-supplemental_dataset_8.xlsx-Dataset_S8-Unnamed_68
Genes (7): C1QBP, GLIS1, INO80E, PBXIP1, PSMC4, SLC43A2, WDFY3

Column: NIHMS2135134-supplement-supplemental_dataset_8.xlsx-Dataset_S8-Unnamed_69
Genes (7): BAG3, CD200R1, GRPEL1, IFI44, LAMP2, LRRC42, PDK2

Column: NIHMS2135134-supplement-supplemental_dataset_8.xlsx-Dataset_S8-Unnamed_70
Genes (7): CCDC86, CD200R1L, GNG10, MRPL52, PITX1, PSMC4, TECPR1

Column: NIHMS2135134-supplement-supplemental_dataset_8.xlsx-Dataset_S8-Unnamed_71
Genes (7): CXCL16, HDAC6, HDLBP, INPP5D, NDUFS8, PLAGL1, UBXN1

Column: NIHMS2135134-supplement-supplemental_dataset_8.xlsx-Dataset_S8-Unnamed_72
Genes (7): CENPM, MVK, NEDD4L, POLR3E, PTPRA, PTPRCAP, TRIM10

Column: NIHMS2135134-supplement-supplemental_dataset_8.xlsx-Dataset_S8-Unnamed_73
Genes (7): ANXA2, ATP5F1B, CUL4A, LYPLA1, PILRB, PPP1R3D, YKT6

Column: NIHMS2135134-supplement-supplemental_dataset_8.xlsx-Dataset_S8-Unnamed_74
Genes (6): CAPN2, CDHR1, KRT18, PPP1R8, PSMB6, TM9SF1

Column: NIHMS2135134-supplement-supplemental_dataset_8.xlsx-Dataset_S8-Unnamed_75
Genes (7): ALOX5AP, CAPNS1, CIC, COPZ1, PMF1, PRPF19, RGS2

Column: NIHMS2135134-supplement-supplemental_dataset_8.xlsx-Dataset_S8-Unnamed_76
Genes (6): C5AR1, FEZ1, GAPDH, GNG10, PRP4K, TMED3

Column: NIHMS2135134-supplement-supplemental_dataset_8.xlsx-Dataset_S8-Unnamed_77
Genes (7): IGLL1, NDNF, PEBP1, PRPF6, STK39, TM9SF1, USP5

Column: NIHMS2135134-supplement-supplemental_dataset_8.xlsx-Dataset_S8-Unnamed_78
Genes (7): COX6A1, CYB5B, IGLL5, PTPN6, SLC4A1, TLCD1, WNK1

Column: NIHMS2135134-supplement-supplemental_dataset_8.xlsx-Dataset_S8-Unnamed_79
Genes (7): CUL4B, EXOSC2, HID1, HPGD, PTPRS, SLC39A7, UBE2D3

Column: NIHMS2135134-supplement-supplemental_dataset_8.xlsx-Dataset_S8-Unnamed_80
Genes (7): BCS1L, CUL3, GLIPR1, HSPA9, PSMG3, RAF1, SLFN14

Column: NIHMS2135134-supplement-supplemental_dataset_8.xlsx-Dataset_S8-Unnamed_81
Genes (7): BYSL, CD4, CUL5, EBI3, HMGCR, NECTIN2, RBFOX2

Column: NIHMS2135134-supplement-supplemental_dataset_8.xlsx-Dataset_S8-Unnamed_82
Genes (7): CAPN1, CD84, EIF3I, ELOF1, NCBP2, RHOG, SLC15A2

Column: NIHMS2135134-supplement-supplemental_dataset_8.xlsx-Dataset_S8-Unnamed_83
Genes (6): ANKRD37, GBP1, GPX3, MAPK14, RNF31, SCAP

Column: NIHMS2135134-supplement-supplemental_dataset_8.xlsx-Dataset_S8-Unnamed_84
Genes (7): DGCR6, EIF4G1, FAM53C, GBP2, LMO2, PPP2R2A, RNF32

Column: NIHMS2135134-supplement-supplemental_dataset_8.xlsx-Dataset_S8-Unnamed_85
Genes (7): ARHGAP25, ASB6, CISD2, GPBP1L1, HSPE1, RUNX1, SLC44A2

Column: NIHMS2135134-supplement-supplemental_dataset_8.xlsx-Dataset_S8-Unnamed_86
Genes (7): CCDC124, GOLGA2, OAS2, PDIA6, SAMD9L, SAP18, WDR77

Column: NIHMS2135134-supplement-supplemental_dataset_8.xlsx-Dataset_S8-Unnamed_87
Genes (5): ATP5PB, CYBB, OAS1, RCL1, SCTR

Column: NIHMS2135134-supplement-supplemental_dataset_8.xlsx-Dataset_S8-Unnamed_88
Genes (7): ARFGAP2, FCGR1A, FGF1, HSPA1A, LAMTOR2, MRPS11, SRSF2

Column: NIHMS2135134-supplement-supplemental_dataset_8.xlsx-Dataset_S8-Unnamed_89
Genes (6): MFN2, OLFM1, PSMD14, SGK1, SNW1, UCP2

Column: NIHMS2135134-supplement-supplemental_dataset_8.xlsx-Dataset_S8-Unnamed_90
Genes (7): C9orf72, FMO2, IRX1, PLA2G15, PRADC1, SDHB, SOX14

Column: NIHMS2135134-supplement-supplemental_dataset_8.xlsx-Dataset_S8-Unnamed_91
Genes (7): EPB41L5, HERC1, HILPDA, IPO13, SLMAP, SRY, TIFA

Column: NIHMS2135134-supplement-supplemental_dataset_8.xlsx-Dataset_S8-Unnamed_92
Genes (7): ATP6V0B, FGD2, MAP3K1, PMP22, PSMB4, SSTR4, STING1

Column: NIHMS2135134-supplement-supplemental_dataset_8.xlsx-Dataset_S8-Unnamed_93
Genes (7): ABCC3, ITGA1, MST1, NDUFS8, SPCS2, SSX1, STX5

Column: NIHMS2135134-supplement-supplemental_dataset_8.xlsx-Dataset_S8-Unnamed_94
Genes (7): GTF2H4, MRPL12, NCKAP1L, RPN2, RUBCN, S100A10, TAF11

Column: NIHMS2135134-supplement-supplemental_dataset_8.xlsx-Dataset_S8-Unnamed_95
Genes (6): FAM167B, MAPK8, NDUFB3, SERPINH1, TAF4B, TMEM109

Column: NIHMS2135134-supplement-supplemental_dataset_8.xlsx-Dataset_S8-Unnamed_96
Genes (7): CLEC1B, FGL1, IL1A, MCOLN3, PTPA, TAF7, UBE2V1

Column: NIHMS2135134-supplement-supplemental_dataset_8.xlsx-Dataset_S8-Unnamed_97
Genes (7): APOA2, DRAM1, GLE1, MAGED1, SELENOW, SORBS2, TARDBP

Column: NIHMS2135134-supplement-supplemental_dataset_8.xlsx-Dataset_S8-Unnamed_98
Genes (6): CCDC157, CLEC4F, EXOSC4, HDAC1, NDUFA8, TBP

Column: NIHMS2135134-supplement-supplemental_dataset_8.xlsx-Dataset_S8-Unnamed_99
Genes (7): ALB, ATOX1, HDAC2, SECTM1, SLC35B1, TCERG1, TUT4

Column: NIHMS2135134-supplement-supplemental_dataset_8.xlsx-Dataset_S8-Unnamed_100
Genes (7): CALN1, CLDN5, DRG2, LYZ, TBK1, TCF12, WDR83

Column: NIHMS2135134-supplement-supplemental_dataset_8.xlsx-Dataset_S8-Unnamed_101
Genes (7): DPP7, MOCS3, NOX4, PSMB10, TIMP2, WTAP, XCL1

Column: NIHMS2135134-supplement-supplemental_dataset_8.xlsx-Dataset_S8-Unnamed_102
Genes (7): ATP5MC1, CHRDL1, DAPK1, HNRNPA2B1, SNRPC, TLX3, XCL2

Column: NIHMS2135134-supplement-supplemental_dataset_8.xlsx-Dataset_S8-Unnamed_103
Genes (6): CETN2, CLEC14A, DAPK2, H2BC11, ORM1, TRIM28

Column: NIHMS2135134-supplement-supplemental_dataset_8.xlsx-Dataset_S8-Unnamed_104
Genes (7): ACKR5, CAST, ORM2, SLC25A22, SNRPD2, TBCC, TRPM7

Column: NIHMS2135134-supplement-supplemental_dataset_8.xlsx-Dataset_S8-Unnamed_105
Genes (7): DPAGT1, EMC3, FAT4, JCHAIN, PDCD6IP, TMEM39B, USP42

Column: NIHMS2135134-supplement-supplemental_dataset_8.xlsx-Dataset_S8-Unnamed_106
Genes (7): CCL5, DCN, PICALM, ROMO1, TOMM40, UQCC2, VDR

Column: NIHMS2135134-supplement-supplemental_dataset_8.xlsx-Dataset_S8-Unnamed_107
Genes (7): CLEC12A, COX6B1, ILK, LY6D, PDCD5, SMURF1, VEGFB

Column: NIHMS2135134-supplement-supplemental_dataset_8.xlsx-Dataset_S8-Unnamed_108
Genes (7): ANPEP, EIF3B, GZMA, LACTB, SCOC, TIMM8A, ZDHHC13

Column: NIHMS2135134-supplement-supplemental_dataset_8.xlsx-Dataset_S8-Unnamed_109
Genes (7): CCDC28B, CD300LG, CLEC6A, COX7C, SRSF5, WAC, ZNF141

Column: NIHMS2135134-supplement-supplemental_dataset_8.xlsx-Dataset_S8-Unnamed_110
Genes (7): APOC1, BRMS1, GFER, MYO6, PREX2, TOB1, ZSCAN26

Column: NIHMS2135134-supplement-supplemental_dataset_8.xlsx-Dataset_S8-Unnamed_111
Genes (6): AAMP, ADGRL4, PIM2, PLD4, TMEM259, ZNF443

Column: NIHMS2135134-supplement-supplemental_dataset_8.xlsx-Dataset_S8-Unnamed_112
Genes (6): ATP6V1F, DYNLL1, MIB2, ROBO4, TREM2, ZNF446

Column: NIHMS2135134-supplement-supplemental_dataset_8.xlsx-Dataset_S8-Unnamed_113
Genes (6): BATF2, DAD1, EXT1, FABP1, IRGM, ZNF483

Column: NIHMS2135134-supplement-supplemental_dataset_8.xlsx-Dataset_S8-Unnamed_114
Genes (5): ABL2, ESAM, MRPL34, NR1H3, TECR

Column: NIHMS2135134-supplement-supplemental_dataset_8.xlsx-Dataset_S8-Unnamed_115
Genes (5): ABL1, DCAF5, FERMT3, KDR, LSM4

Column: NIHMS2135134-supplement-supplemental_dataset_8.xlsx-Dataset_S8-Unnamed_116
Genes (5): BMP2, CHMP2A, SLC10A6, TMEM59, ZNF148

Column: NIHMS2135134-supplement-supplemental_dataset_8.xlsx-Dataset_S8-Unnamed_117
Genes (5): CEBPB, EI24, FAM174B, UBE2M, VSTM4

Column: NIHMS2135134-supplement-supplemental_dataset_8.xlsx-Dataset_S8-Unnamed_118
Genes (5): ATOSA, BTK, CD5L, GINS2, MTDH

Column: NIHMS2135134-supplement-supplemental_dataset_8.xlsx-Dataset_S8-Unnamed_119
Genes (5): APOA1, COX7B, DIO2, EVA1A, TMEM131L

Column: NIHMS2135134-supplement-supplemental_dataset_8.xlsx-Dataset_S8-Unnamed_120
Genes (5): CELF1, GPIHBP1, SUPT20H, TRIM45, VPS25

Column: NIHMS2135134-supplement-supplemental_dataset_8.xlsx-Dataset_S8-Unnamed_121
Genes (5): CHKB, DAPK3, EIF5A, SNX29, TPBGL

Column: NIHMS2135134-supplement-supplemental_dataset_8.xlsx-Dataset_S8-Unnamed_124
Genes (5): CYP4B1, GSTT1, MTMR3, TIMM10, TM9SF1

Column: NIHMS2135134-supplement-supplemental_dataset_8.xlsx-Dataset_S8-Unnamed_125
Genes (5): FAP, PSPH, RAPGEF5, TMEM258, ZFYVE1

Column: NIHMS2135134-supplement-supplemental_dataset_8.xlsx-Dataset_S8-Unnamed_127
Genes (5): CCT7, EGFL7, HDAC10, PSMD11, TASL

Column: NIHMS2135134-supplement-supplemental_dataset_8.xlsx-Dataset_S8-Unnamed_128
Genes (5): COX5B, NDUFAF1, SNAP29, STAB2, TIPE2

Column: NIHMS2135134-supplement-supplemental_dataset_8.xlsx-Dataset_S8-Unnamed_129
Genes (5): BTNL9, FLI1, IMP4, MED8, PXN

Column: NIHMS2135134-supplement-supplemental_dataset_8.xlsx-Dataset_S8-Unnamed_130
Genes (5): NKG7, SKI, SYDE2, TGM2, TXN

Column: NIHMS2135134-supplement-supplemental_dataset_8.xlsx-Dataset_S8-Unnamed_131
Genes (5): ABI3, CHCHD10, PRPF4, STUB1, TFF2

Column: NIHMS2135134-supplement-supplemental_dataset_8.xlsx-Dataset_S8-Unnamed_132
Genes (5): IDH3G, ITGAM, PMAIP1, PSMB7, TSPAN7

Column: NIHMS2135134-supplement-supplemental_dataset_8.xlsx-Dataset_S8-Unnamed_133
Genes (5): CALCRL, DCTN3, HM13, PCM1, TMEM51

Column: NIHMS2135134-supplement-supplemental_dataset_8.xlsx-Dataset_S8-Unnamed_136
Genes (5): CCNE1, CD55, CLEC10A, CLN3, INHBE

Column: NIHMS2135134-supplement-supplemental_dataset_8.xlsx-Dataset_S8-Unnamed_137
Genes (5): APOE, CFTR, CGB8, MYO1G, VPS33A

Column: NIHMS2135134-supplement-supplemental_dataset_8.xlsx-Dataset_S8-Unnamed_138
Genes (5): CX3CR1, HSPA1A, NRROS, SRP14, TP53INP1

Column: NIHMS2135134-supplement-supplemental_dataset_8.xlsx-Dataset_S8-Unnamed_139
Genes (5): HSPA1B, MIX23, RPS2, TP53I11, TRIM13

Column: NIHMS2135134-supplement-supplemental_dataset_8.xlsx-Dataset_S8-Unnamed_140
Genes (5): CD84, GIMAP6, NDUFB10, RAB11A, SPARCL1

Column: NIHMS2135134-supplement-supplemental_dataset_8.xlsx-Dataset_S8-Unnamed_141
Genes (5): COPS3, KCTD21, MZB1, RAB23, TAF10

Column: NIHMS2135134-supplement-supplemental_dataset_8.xlsx-Dataset_S8-Unnamed_142
Genes (5): EPB42, ERBB2, IAH1, PPP1R16B, RAB1A

Column: NIHMS2135134-supplement-supplemental_dataset_8.xlsx-Dataset_S8-Unnamed_143
Genes (5): COL8A2, RAB5A, SOD1, TAGLN, VAV1

Column: NIHMS2135134-supplement-supplemental_dataset_8.xlsx-Dataset_S8-Unnamed_144
Genes (5): CPEB2, PSMB6, RAB8B, TIMD4, TPM2

Column: NIHMS2135134-supplement-supplemental_dataset_8.xlsx-Dataset_S8-Unnamed_145
Genes (5): GPX8, OSBPL9, PGD, PREX1, RAB1B

Column: NIHMS2135134-supplement-supplemental_dataset_8.xlsx-Dataset_S8-Unnamed_147
Genes (5): CNIH4, PRRX2, RAB5B, SFTPA2, TLR7

Column: NIHMS2135134-supplement-supplemental_dataset_8.xlsx-Dataset_S8-Unnamed_148
Genes (5): FBXO3, GUK1, OASL, RAB5C, TIMP1

Column: NIHMS2135134-supplement-supplemental_dataset_8.xlsx-Dataset_S8-Unnamed_150
Genes (5): FMO1, GREM1, HSPD1, PIAS2, RAB24

Column: NIHMS2135134-supplement-supplemental_dataset_8.xlsx-Dataset_S8-Unnamed_151
Genes (5): AIF1, CD55, EAF1, FN1, RAB8A

Column: NIHMS2135134-supplement-supplemental_dataset_8.xlsx-Dataset_S8-Unnamed_155
Genes (5): ANKRD1, H2AC4, HYOU1, RAB9A, WNT11

Column: NIHMS2135134-supplement-supplemental_dataset_8.xlsx-Dataset_S8-Unnamed_156
Genes (5): CCN5, DSN1, LTBP1, MPC2, RAB25

Column: NIHMS2135134-supplement-supplemental_dataset_8.xlsx-Dataset_S8-Unnamed_157
Genes (5): AOC1, HGH1, PPP4C, PRKG2, RAB4A

Column: NIHMS2135134-supplement-supplemental_dataset_8.xlsx-Dataset_S8-Unnamed_159
Genes (5): CCT5, DYRK2, LYNX1, TNNT2, USP25

Column: NIHMS2135134-supplement-supplemental_dataset_8.xlsx-Dataset_S8-Unnamed_161
Genes (5): CDC123, COL5A2, SH2D1B, SSR2, U2AF1

Column: NIHMS2135134-supplement-supplemental_dataset_8.xlsx-Dataset_S8-Unnamed_162
Genes (5): ATP5F1A, B3GNT7, ETFA, PHLDA3, USP8

Column: NIHMS2135134-supplement-supplemental_dataset_6.xlsx-Dataset_S6-Filtered_DEGs_between_co-cultured_and_monocultured_MB231_and_T47D_cells
Genes (344): ABCC11, ACO1, ADAMTS14, ADAMTS6, ADAMTS7, ADAR, ADGRF4, AGAP2, AIM2, ALOXE3, ALPP, ANGPTL2, ANGPTL4, ANKFN1, APOBEC3G, APOD, APOL1, APOL2, APOL6, AQP5, ARG2, ARHGAP15, ARID3A, ARL17B, ARTN, ARVCF, ATOH8, B2M, B3GNT3, BATF2, BCL2L14, BIK, BMF, BMP2, BST2, BTC, C19orf73, C1QL3, C3AR1, CACNA1H, CASTOR1, CATSPERT, CCDC194, CCDC3, CCN5, CCR1, CCR3, CD24, CD302, CDH3, CDKN1A, CFB, CGN, CHMP4C, CHRNA1, CIMAP1B, CITED4, CLDN2, CLEC2B, CLMB, CLTRN, CMPK2, CPAMD8, CSF3, CSPG5, CTSL, CTSS, CXCL1, CXCL10, CXCL11, CXCL16, CYP2J2, CYTH4, DBH, DDIT3, DDO, DDX60, DDX60L, DHRS2, DHX58, DMKN, DNER, DOCK10, DSCAM, DTX3L, EFR3B, EGR1, EIF2AK2, ENPP3, ENTPD3, EPCAM, EPHA4, EPHB6, EPPK1, EPSTI1, ETV7, EXOC3L1, F2RL3, FAM110B, FAXDC2, FBXO32, FBXO6, FCGBP, FGF1, FGF13, FITM2, FLG, FLT1, FOSB, FUT1, GBP1, GBP4, GBP5, GDF15, GMPR, GPR132, GPR158, GPRIN2, GRIN2D, GYG2, H2AC6, H2BC5, H3C10, HAPLN3, HELZ2, HERC5, HERC6, HES4, HES7, HKDC1, HLA-A, HLA-B, HLA-C, HLA-E, HLA-F, HMCN1, HSD3B1, HSH2D, HTR1D, HVCN1, ID1, IDO1, IFI16, IFI27, IFI35, IFI44, IFI44L, IFI6, IFIH1, IFIT1, IFIT2, IFIT3, IFIT5, IFITM1, IFITM3, IGFBP6, IL1A, IL22RA1, INSC, IPCEF1, IRF7, IRF9, ISG15, ISG20, ISM1, ITGA10, ITGA5, ITGB8, JUNB, KCNK6, KCP, KIAA0040, KLF8, KRTAP2-3, KYNU, LAMC2, LAMP3, LAP3, LCP1, LGALS12, LGALS3BP, LGALS9, LIMCH1, LMF1, LMO2, LOC102724428, LRRC15, LRRN4, LURAP1L, LY6E, LY6G5B, LYPD6B, MACC1, MAPT, MDK, MEX3A, MMP13, MUC4, MUC5B, MX1, MX2, MYD88, N4BP1, NCAM2, NCF2, NEGR1, NLRC5, NMI, NOD2, NR1D1, NRG2, OAS1, OAS2, OAS3, OASL, PADI3, PAPPA2, PARP10, PARP12, PARP14, PARP9, PATL2, PCSK9, PDE2A, PDE7B, PDGFB, PDZD2, PHF11, PIK3AP1, PKIB, PLA2G4C, PLAAT5, PLEKHS1, PLSCR1, PLXNB1, PML, PNPT1, POU2F3, PPFIA3, PPM1K, PREX1, PRR11, PRSS16, PRSS2, PRSS3, PSMB8, PSMB9, PSORS1C1, PTGFRN, PTGS2, PTPRR, QPCT, RAB11FIP4, RASGEF1A, RASGRP3, RCOR2, REC8, RGS2, RHOB, RIGI, RNF144A, RNF213, RRAD, RSAD2, RTP4, S1PR2, SAA1, SAMD9, SAMD9L, SAMHD1, SCN2A, SECTM1, SELL, SEMA3A, SERPINA5, SERPINB9, SERPINE1, SERPINI1, SESN3, SHFL, SHISA5, SIDT1, SLC15A3, SLC16A8, SLC1A7, SLC30A10, SLC7A7, SMTNL1, SOX4, SP100, SP110, SPHK1, SPINT1, SPN, SPNS2, ST14, STAT1, STAT2, STC1, SYCP2, SYT2, TAP1, TDRD7, TENT5A, TGFBI, THEMIS2, TIPE1, TLDC2, TLR3, TMEM140, TMEM144, TMEM170B, TMEM62, TNFAIP3, TNFRSF10D, TNFSF13B, TNFSF4, TPD52L1, TPM1, TRANK1, TRIB1, TRIM14, TRIM21, TRIM38, TRIM5, TRIM69, TRPV6, TUBA3D, TXNIP, TYMP, UBA7, UBE2L6, UCP2, UNC93B1, VEGFA, VWA3B, WT1, XAF1, XG, ZBP1, ZCCHC2, ZFPM2, ZNF165, ZNFX1
